Gene lists read by software from the paper's tables and supplementary files (Rummagene). Names were converted to human gene symbols, whatever the organism studied; row order is not kept.

Genes (7): SPAG17, ASTN2, SVIL, DAPK2, PKP2, CACNG6, SVOPL
Column: HBM-42-1304.nxml--Gene
Caption: Our findings gain supports from literature. Among 1**2**  The concordance with previous resultsSELENOTMED12LKIAA1549ASTN2SYT10CSNK1G1CBLN2NETO1PRKCGCACNG6 CACNG7 CACNG8CNOT3TTYH1

Paper: PMC7927294
